Source: Rummagene, which extracts columns of genes from supplementary tables. Genes are given as human symbols even where the study used another organism, and not in the table's order.

Genes (246): BTN3A1 DDX60 AP3B2 CEMIP B3GNT7 ALPP CTSS BATF2 FREY1 TAGLN RIGI APOL6 ETV7 GAL3ST1 SLC29A4 CH25H PLAC1 EVI2B FST SMIM24 CSAG3 PATL2 TRIM22 GPM6A SERPIND1 ANXA8 CLEC2B RHEBL1 RASGRP3 IVL IL7 OLFM2 ERLN ACTC1 NME1-NME2 PCDHA1 ADGRF4 ADRA1B PITPNM3 PCDHGB1 CCDC85B TAF1L SLC2A12 RHOXF1 SCN3A CATSPERE BTBD19 GRIN2D MMP1 EPSTI1 DDTL CFH CMPK2 CXCL10 PCDHGA8 HLA-A PLAAT4 IFI44 RTN4RL2 B2M IL7R TLR3 MMP13 BST2 UPK3B ADAT3 CHRNA3 AKNAD1 SLC2A4RG UBE2L6 IFI27 C2orf81 IFI16 NPIPB6 PRR20G APOL3 SCARF2 IFITM1 ZNF524 RUFY4 PTGS1 CCDC194 FGF14 GBP4 SLC4A5 OASL HORMAD2 RGS11 IGFN1 COL18A1 ZBED2 C1orf54 CEACAM1 NRGN NEDD9 APOBEC3G SPATA6L ANTKMT ALDH3A1 IFNL1 MAMDC2 CCL3L3 RAB7B SAMD9L TMPRSS3 HNF4G OAS1 RIPOR2 SEMA3A GADD45B TNFSF13B PEG3 H4C1 SAMD9 IL21R DOC2B HYDIN EYA4 PSMB8 CCL22 ZBP1 GPX2 IFI35 HERC5 GLDN CXCL11 LGALS3BP CLMB DHRS2 NUBP2 PALM ACSBG1 FZD2 MMP24 IFI30 ZNF628 SPINK4 CHURC1-FNTB SKIDA1 PCDHGA4 CFAP54 DAPP1 CCL5 PECAM1 CCL4L2 EOMES ATF7-NPFF SERPING1 C3 MX2 RHCG GPC1 IDO1 RHBG IGSF9 CETP SIK1 GADD45G PCSK1N LRP2 TRANK1 XAF1 GBP5 SLC6A3 PRSS3 UBD TNFSF10 BIVM-ERCC5 LAMP3 PITX1 BMP4 KRT17 PERM1 TRAT1 ISG20 IFIT3 APOL1 LGALS9 FBXO39 AIM2 OAS2 HLA-F BTN3A3 PPM1K NR4A2 CD14 IFNL2 TELO2 HSH2D NUDT10 BCL7C SGK2 PDLIM2 IFIH1 CTSL CLTRN GBP1 TDRD6 DDX60L PCDHGC4 IL24 TXNIP FAM9B PTN HLA-B SLC15A3 NCF2 RTP4 GRID1 H2AX SCN2A PIWIL4 PI15 HAS2 UBA7 FGF1 SP5 CFB BEAN1 CD68 PSMB9 KRT4 ACKR4 FNDC10 CKMT1A BHMT RSAD2 NPAS1 PRR7 IFITM3 C1QTNF3 C1QL1 IFNL3 IFI6 HLA-DRA GCNT4 FYB2 TRIM6-TRIM34 IFNB1 HLA-DOB MACC1 IFIT2 RFLNB CAPN3 IFI44L CCL20
Column: 12885_2025_15336_MOESM2_ESM.xlsx-Sheet1-Supplementary_Table_s1_List_of_upregulated_and_downregulated_genes_in_RNA-seq

Genes (247): ERLN BATF2 OAS1 KRT17 PRR20G SLC29A4 SAMD9L TXNIP CHURC1-FNTB IL21R ACKR4 ADRA1B RGS11 SIK1 H4C1 NPAS1 CCL4L2 PSMB8 ALPP C3 CCDC194 TELO2 RFLNB SGK2 CD68 IL7R PCDHGA4 SKIDA1 FAM9B IFI44L RHCG PSMB9 DAPP1 DDX60 TRIM22 IGSF9 CFH KRT4 SLC15A3 PI15 C2orf81 SMIM24 APOBEC3G ETV7 DHRS2 RHOXF1 CKMT1A DOC2B NCF2 CLTRN SERPIND1 GBP5 IGFN1 APOL1 UPK3B CLMB UBD B3GNT7 OASL SP5 SLC2A4RG EYA4 FST MMP13 ACSBG1 OLFM2 IFI30 CAPN3 RIPOR2 FGF1 LGALS9 CCL3L3 PCDHA1 C1QL1 PATL2 CLEC2B TRAT1 CHRNA3 IDO1 NEDD9 GADD45G CXCL11 C1QTNF3 CTSS SAMD9 APOL6 PALM ADAT3 PITPNM3 LGALS3BP SPINK4 IFIT2 MACC1 GLDN PITX1 ANXA8 BMP4 RUFY4 XAF1 ACTC1 RIGI EOMES HNF4G CFAP54 DHFR PCDHGC4 DDTL GRIN2D IFI6 ADGRF4 SLC2A12 IFI44 BIVM-ERCC5 HAS2 CCDC85B NUDT10 H2AX C1orf54 AKNAD1 IFI27 IFNL2 BCL7C GADD45B IFIH1 NRGN RAB7B TMPRSS3 SERPING1 TAGLN TAF1L HLA-F AIM2 RHEBL1 IFITM1 LRP2 IFNB1 APOL3 MAMDC2 IVL IFITM3 IFIT3 HLA-DRA HLA-A CSAG3 FBXO39 IFI35 DDX60L PPM1K HLA-B FGF14 HORMAD2 TNFSF10 ZNF628 RASGRP3 FNDC10 HYDIN PCDHGA8 BHMT HSH2D PRSS3 OAS2 CETP GBP1 CH25H GPX2 MMP24 IFNL3 PTN SEMA3A IL24 ZNF524 MMP1 PERM1 IFNL1 BTBD19 SCN2A CD14 TLR3 TRANK1 GRID1 ZBP1 ALDH3A1 BEAN1 SCN3A FZD2 EVI2B CCL5 CXCL10 CEACAM1 UBE2L6 PCSK1N SLC4A5 SPATA6L NUBP2 BTN3A1 CTSL PCDHGB1 BTN3A3 GAL3ST1 GPM6A GPC1 IFI16 ATF7-NPFF HLA-DOB PEG3 LAMP3 NR4A2 PTGS1 CMPK2 RHBG BST2 UBA7 RTP4 CFB ANTKMT PIWIL4 EPSTI1 SCARF2 MX2 COL18A1 NPIPB6 NME1-NME2 CCL22 AP3B2 ZBED2 SLC6A3 RTN4RL2 GCNT4 TNFSF13B PLAAT4 PECAM1 GBP4 CATSPERE PRR7 RSAD2 FYB2 B2M PDLIM2 CCL20 FREY1 HERC5 CEMIP PLAC1 IL7 TRIM6-TRIM34 TDRD6 ISG20
Column: 12885_2025_15336_MOESM2_ESM.xlsx-Sheet1-Unnamed_1

Paper: PMC12752398
